Paper: PMC9357191 (part 2 of 28)
Source: Rummagene, which extracts columns of genes from supplementary tables. Genes are given as human symbols even where the study used another organism, and not in the table's order.

Column: cir-22-0040_supplementary_tables_s1-s7_suppst1-7.xlsx-Supplementary_Table_S3-Unnamed_10
Caption: Click here for additional data file
Genes (540): PKIB, CTLA4, KLK7, ODC1, ACADL, CNOT2, UBE2F, RALGPS2, TRIM14, RERE, CABP4, DUT, CEBPD, HNRNPUL2, ZNF557, TAP1, PSAP, HNRNPH1, TNIP1, ITPRIPL2, TXK, SNCA, VPS4A, TIMP2, SALL3, KDM5C, RAB43, MRPL39, DRAM1, SSX2IP, AHR, KIF2C, TNFSF4, RNF31, ADAMTS17, ARHGAP39, HAUS3, KRT25, CD44, MTSS1, PRAG1, CXCL14, SLC16A7, ACTN2, CDH1, SLC36A2, DNAJB6, SYTL3, HESX1, TRAT1, RPL23, MYOF, CEP78, CAMK2D, DESI1, MRPL44, SGK3, ZBTB39, LARS2, ZFP36, CYTH3, OSTF1, KCTD3, TMEM248, GNLY, LEPR, ATP1A1, GPR160, EME1, UGGT2, HPS3, SCAMP2, B2M, TOM1, NCOA3, TUBA1B, ZFAND2A, ADPRM, COL6A1, ANTXR2, POLR1F, UPP1, ADHFE1, PPARGC1B, TSHZ3, ZNF836, SERPINH1, STC2, IRF8, LRPPRC, HLA-DRA, EPHX1, KLF13, GPR34, ADH4, ZFYVE16, CST7, NDFIP1, DPY19L1, TTC14, KLRC2, PLP2, MATK, TSSC4, ZNF414, PSMG4, ARF6, PTPN22, DNAJC7, IFI30, POLR1H, CENPK, CAPN11, SYCE1L, G0S2, BCAS3, AHI1, RYBP, CTSV, NOP56, IKZF2, DOK7, MAT2A, HCK, FABP5, NKG7, SP110, GZMA, DHX58, GALNT3, SLAMF6, TNS2, IMPDH2, SAMM50, ZSCAN21, MAP4K2, ZNF394, CREBBP, CRYAB, PLAC8, TIGAR, MXD3, SLC7A6, PLEKHA1, DAPK1, MX1, GBP2, MSMO1, SLC12A7, ZHX2, ENTPD5, FXYD7, RAD51, GZMH, ARMCX3, MPV17, PLEKHM1, ACSL1, VAT1, XPO6, KLC2, IQGAP2, LHX1, ARHGAP17, RSU1, DYNLT2B, GZMB, MIX23, ZUP1, RPUSD1, REXO2, TIAM1, BYSL, ADAT3, CLN5, ARL4C, MTMR3, PRF1, RIPOR2, RAB1A, STYX, HINT1, MT3, BTG2, MT-CO1, ENTPD1, CCSAP, FNTB, ANKRD1, FIGNL1, APPL2, PCNA, UNC13B, TRIM5, NECTIN2, METTL2B, FARP1, RNF182, HELLS, TIMM9, PRUNE2, MDFIC, ADAM2, KIF23, TMEM109, CYRIB, TMEM106C, CCL4, GTF2IRD1, FFAR4, TBC1D12, NSUN4, SEPHS1, TAC4, THG1L, HGSNAT, OXA1L, TSC22D3, ABCC8, MT-CO2, SLC12A1, ADAMTS5, FNIP2, B4GALT3, BPGM, RPL34, NR1D2, PPP1R21, RNF141, C2CD5, NOXO1, LRRC56, CARD11, KDM3B, SLC12A9, HACD2, KLRD1, SAV1, FAM156A, ZFP64, NPAT, CYB561A3, DCTPP1, ELL2, DAP, NHSL2, KGD4, CPM, USP43, PPFIBP2, ZMYM2, DDI2, SRGN, UNC50, TREML2, MPHOSPH9, ACTR3, RFC5, ASAH1, AMPD1, MPC2, MGAT4A, SEC11C, TYW2, LAPTM5, IL18RAP, TBX21, RTN4R, SPOCK2, SDR39U1, PCDH19, AHCY, RICTOR, PRDX6, RAB10, PADI2, RPS9, CXCR3, FHL3, NAIF1, LXN, LTB, LNPEP, RAB27A, ME3, ANKIB1, CASR, SMC4, SYCN, HAVCR2, SLC22A4, PHF21B, PLEKHO2, AOPEP, EYA2, CD72, PITX3, UQCC3, NRARP, MEF2D, YAP1, USF2, PBX2, SEMA4A, EZH1, DNA2, GABPA, ATP5IF1, BAZ2B, SHPK, MAP3K7, FCGR1A, RAB14, FAM53C, PSMA5, TUBB, LTF, KCNJ8, SMPDL3A, ITM2B, GTSE1, NOD2, SGSM2, RRAGC, CYLC2, KIF11, TACC3, CD6, PPM1E, DNAAF2, HJURP, RCN2, PGK1, SYTL2, MDH2, ASNS, MTMR9, MPC1, S100A11, DVL3, MAGED1, AMIGO2, STARD8, PPP1R15B, S100A4, ZNF23, AGER, CTSG, ZNRD2, MARCKS, ATP5MC3, PLSCR1, ANXA1, PWWP2B, SOSTDC1, ITGB2, PML, DDX11, C1orf216, SH3GL1, ZNF200, CEMIP, SUN2, EDEM1, CD200R1L, PRKCH, INTS6L, PLA1A, SUV39H1, ANKLE1, GJB2, TXN, ANTXR1, HSD17B6, RGL2, LRRC23, FAS, CLPX, RORA, CACNG6, PCYT1A, EMB, FOSL2, HMGA1, RPL12, SH3BP2, ZNF513, ST3GAL1, STMN1, SKAP2, TIGIT, EFNB3, PREP, LDLRAP1, TRIM37, DHCR24, XCL1, SLC39A14, JMJD4, PITHD1, NPHS2, IRF5, SESN3, PLCB1, GRAMD2B, KHK, MEST, RNF19A, SERPINB7, BTBD1, CCNF, RRAGD, ARF1, RTN4, MED12L, IGSF21, IL6R, SLTM, CNPY3, SNX10, SPG21, PPP2R1A, PMVK, ARFIP1, HSD17B11, TFAM, DBH, LCLAT1, LEF1, DNAI2, SNX29, HRG, KEAP1, LGALS3, MCM4, KLF4, TDRP, TRIM21, NR4A3, CNN3, CCL22, RETREG3, TENT5D, SELENON, UNC5B, KANSL3, FILIP1L, IGSF6, UFC1, F2R, TCP1, CNR2, RPL31, NCK1, SNTB2, INCENP, SHMT2, NCOA7, SNRPB2, UBE2E2, DCAF1, NTAQ1, OAF, ARHGAP18, EEF1A1, RXFP2, SNRK, EIF2AK2, TNFRSF25, UBR7, CASS4, SERTAD3, LGALS9, EIF2S2, ZHX1, GUCA2B, AKAP12, TRAF1, RTP4, ARHGAP5, DCLK1, DDX52, KRT73, RACGAP1, HMGB2, NMNAT3, PSMB4, ASTL, VAMP3, UCK2, MGARP, APOBEC3B, NUP188, SH3BGRL2, SLC13A2, ZNF789, RPS6KA3, CHD7, ITM2A, CCDC93, CD74, PLEC, COX6A2, MOAP1, DPYSL2, NABP1, OTX1, PDE2A, SNAPC1, SLC29A4, TPRG1L, TMEM115, TPD52, PLG, PCID2, IFIT1B, WNT4, CCDC34, LGALS1, STARD4, HAGH, HPSE, THOP1, IMMP1L, MT-ND1, GLUL, MYB, FAR1, ARG1, PLCXD2, C3AR1, PPP1R14B, ABHD10, ZFP36L2, TK2, PIF1, DSN1, DNMBP, CEP89, KIF5C

Column: cir-22-0040_supplementary_tables_s1-s7_suppst1-7.xlsx-Supplementary_Table_S3-Unnamed_11
Caption: Click here for additional data file
Genes (533): NPC1, PRG3, UBA1, PTPA, TAP2, SNTB1, JUNB, GLRX5, NANOS1, SEMA3C, TKT, TEX30, GZMH, COX17, XRCC1, SLC11A2, CCNG2, PSMD5, N4BP1, TENT5A, SSR1, ATP6V1C2, CD22, PCIF1, SLAMF7, ILK, TGFBR3, TNFRSF8, SLFN13, TUT4, SAMD9, OR52A1, RAB42, CRACD, KIF23, COMMD6, SLC19A2, NSA2, IFITM10, ZFP36L1, PLCH2, TCP1, RACGAP1, RASGRP1, TLE1, HELLS, RBM11, CCDC86, ZMYND8, LGALS9, TXNRD1, DMD, ADRB1, SLC38A12, KRT23, LTBP3, ACOT7, CCR7, NUP62, SKI, HSP90AA1, CLDN8, CGRRF1, VIM, LKAAEAR1, NFE2, PMM2, GSTT2, NDUFA13, FOXO3, HORMAD1, ARPC5, ITGB8, SRP14, LPIN2, ARMCX4, NEURL2, KLRF1, ZMPSTE24, PEX6, PTP4A3, PRDX4, OPTN, UBTD1, LPCAT1, MS4A4A, FGF13, NOP2, IFT46, MC4R, ZZEF1, SEMA7A, BATF3, XRCC5, TTC1, SLC35F2, CGN, GABRA2, HNRNPLL, NBN, GZMB, AKAP3, IFNGR2, MTURN, TMEM165, WASHC4, WEE2, MCOLN2, MKI67, CTSS, HDHD5, TRIM71, DTX3L, EDN1, PSAP, PDE7B, MRPL51, RANBP9, TBCE, FANCL, ITGB7, IL10RA, BPIFA2, SPECC1, RBM4B, GPD1L, DUSP6, SOX4, HSPA4L, ZBTB32, EEF1B2, TAT, MSS51, PPT2, STARD10, SEZ6, RPS11, TIPARP, NEK2, ALDH9A1, HPCAL1, ARPC4, PAOX, TNFRSF18, N4BP2L1, DLX3, COL6A2, TRIM36, PPIH, ZNF808, DYNC1LI1, NR1H2, SSBP2, TCN2, CD55, ITM2C, NFKBIA, OLFML3, RETREG1, MYO1G, NKG7, SUCLA2, SESN1, FOS, CDCA8, SAP30, STARD13, CREB5, APOE, MCM5, LMAN2L, SH3GL1, LALBA, OSTF1, MYO5A, RPP14, MIA2, CYRIB, CILK1, RBBP7, SLC43A3, MPP1, TUBA1A, SESN2, CD72, AHR, NEU2, PAQR4, ADAMTSL1, ACACA, LY6E, S100A10, CELSR2, FBXO25, SLIRP, MYB, RAI1, MRPL40, EVL, ST6GAL1, SYNE1, IL18RAP, ARSB, ANAPC10, SLC6A12, ARK2C, SRP19, VCPKMT, CHST11, RYR1, FNDC3B, PSME4, BCL2L11, LETM1, VAMP4, BCOR, FAABTP, NOL12, PGRMC1, ALKBH2, S100A4, PTCD2, MTERF2, SIT1, CLK1, HCST, USP6NL, NME2, TSLP, TAOK3, SOD2, C1orf52, GLIPR1, LMO2, HSPB1, OAS2, PRC1, BTBD10, LYN, IRF3, ERGIC3, COX8A, USP28, AASDH, RERE, HOXC8, XCL1, UBC, FXYD1, CRYBA2, RPS6KB1, SIDT1, QSOX1, CNRIP1, RCN2, KATNB1, DHRS3, RGMB, GREM2, ITPR2, KLRB1, PSMB10, METTL15, PSMD8, DAGLA, IMPA2, DHRSX, C1S, LACC1, TTYH2, ATXN7L1, NUDC, RNASEH2B, CCL5, HOPX, AHSG, CD99, HEG1, RIOX1, MAPK3, HSD17B11, LRRC75B, ARMCX5, CISH, KCNA2, ABCD2, DYNLL1, LATS1, GDPD3, PSPC1, CYBA, CRY1, DUSP19, FOXP1, KIF18B, FMN1, WNK2, CD9, OTUD1, OAS1, RNF135, CYTH3, TRAF3IP2, HPS6, FLNB, VEZT, ZNF530, RPS7, TPI1, CFP, CXCR6, IL1R1, TUFM, EPS8L1, VDR, LIN9, ZNF799, VKORC1, CH25H, NUDT1, THAP7, PTPN13, DCAF6, APOL3, SELENON, ADAM8, ACTR1A, TIMP2, DAPL1, EMP1, LCLAT1, SGSM2, ZNF536, BHLHE40, ALCAM, B3GALNT2, CTSC, ADAM19, ZNF471, DBR1, MAML3, UNC119, DHX30, RNF14, NCOR1, PPP1R16B, GALE, HOXB2, TNFRSF9, LYL1, TPST1, ELF2, SLC16A10, BAG3, FAM3C, EPHA4, DEPDC1B, MYO6, PKP4, TRAF3IP3, VCL, RBPMS2, ANKRD49, TMEM132B, HCK, PDCD1, HNRNPK, CASP4, NT5C3A, MRPL27, RBM18, FUNDC1, NIT2, CD8A, ZNF579, SRP68, SELP, CYC1, ACTN2, DIRAS2, PI4K2A, SETX, WWC3, RETREG2, LAIR1, CREB1, PTTG1, TRAPPC3, RGS1, MNAT1, GLRX2, ANKRD13D, BMP8B, SLC2A4RG, ASAH2, ADARB1, ITPKB, NANP, PPT1, MZT2B, CADM1, CCDC102A, HPN, VBP1, AURKA, CENPF, LYST, NUF2, KDM7A, CCL3, HDC, PRX, MYO7A, GSTA4, YBX1, CHST15, HLX, TAFA3, ZBP1, SNX27, SLC51A, NDE1, BACH1, SPMAP2, RIPOR2, RIN3, GSTT1, EIF2B3, ADPRM, ZMAT3, PTGER2, RAB3GAP1, SP140, PCDHB7, IFNAR2, NR2C1, RNASEH2C, ADCY9, CD69, KRT18, PSMD14, RTF2, FCMR, GGT1, ATP1B3, EML4, MT-ND5, CBL, CHST12, SLC35D2, IKBIP, KLRD1, SAMHD1, NOG, PLGRKT, ANO1, FCGR3A, MCTP1, ZNF10, SPATA7, ANXA3, EIF3B, LRWD1, PRMT2, ALDH2, MAPRE2, C3orf38, PSTPIP2, EYA2, HCN1, MAP2K2, GPR155, SESN3, CPED1, NOP10, CHRNA7, CCP110, CMC4, MT-CYB, CORO2B, CLIC4, PIM1, WFS1, ZNF142, CD200R1L, RASGRP2, TMEM91, ACP5, CHST1, BPHL, SERINC3, CCNI, ATP6V1C1, IFITM2, CTSD, POMP, SLC66A1, SND1, RPL41, PIK3IP1, ADGRG3, SMOX, NDUFS5, PRMT9, RMDN3, MT-CO1, CD96, PPP3CC, SF3A2, HINT1, C8orf33, DDX5, NEDD4L, DPY30, NSG2, SLC25A53, PER1, BMP6, PCF11, GAL3ST4, P2RX4, GPC2, CTTNBP2, GAB3, LTB, SEC14L2, CCR1, TLN1, ERLIN1, SLC12A3, GZMK, CNIH4, ZMIZ1

Column: cir-22-0040_supplementary_tables_s1-s7_suppst1-7.xlsx-Supplementary_Table_S3-Unnamed_12
Caption: Click here for additional data file
Genes (526): AOPEP, MRPL45, FAM53A, RNF114, ZNRD2, RAB14, DENND1B, CDC20, TSPYL2, CMTM8, ADCY10, VARS1, EDNRA, CRTAM, C6orf132, KLF6, GREB1, KBTBD11, MYO9B, ZBED4, PRSS12, SMOX, JAK1, EGR2, GZMH, GPR68, CXCL11, ABT1, SRXN1, SPCS3, WDR43, GPN2, LSM14B, FAM217B, RRM2, UBE2T, USO1, ARHGAP19, PIP5K1A, ABCG5, SLC9A5, BLNK, SAMHD1, ZNF32, GZMA, CDC25B, CLIP3, LAPTM5, RWDD1, SLC24A2, TAGAP, FAM20C, LTA4H, ZNRF1, WDR83OS, HEXA, SIT1, CCR1, SLC66A2, ZC3H7B, GPD2, FMR1NB, STX11, MTMR3, TMED2, HNRNPC, TMC6, GEM, TP53BP1, RAB37, KCNN4, CFAP91, ACTN1, UBC, ATP5MK, RPL36, EMX1, SLC38A12, GCC2, BNIP3, IGF1R, PTPRM, RPLP0, SOD3, TALDO1, PSMD8, LGALS3, GDI2, ITGB7, KLHDC3, TMSB10, TRAM1, SAMSN1, HMOX2, SLC25A33, PPP1R14A, OVCA2, DPP4, CTPS1, NKG7, DDIT3, MPEG1, GDI1, CNGA1, FN3KRP, MITD1, ITGAE, ARMCX2, C19orf33, CEP57, HMGB2, PLAC8, MMP9, RAD9B, CYRIA, CTBP1, SVEP1, TRIM32, NSMAF, EIF6, PLP2, MYH10, EHBP1L1, TBC1D20, CD8B, IFI27, WIPF2, FURIN, NCKAP1, DNAJB2, KCNU1, RPUSD4, PLD3, LYST, NARS2, PAK3, LEF1, SNRNP48, NRROS, SPATA4, KLF9, LIPA, CLIC3, NOP16, CYB5B, RIPK3, OTULINL, STAP1, SETD2, SNX11, MMP11, HAGHL, KCTD2, PGAM1, CDC42EP3, SMARCD2, OR5H1, ACP5, INSIG1, MYH15, SSBP2, ART3, RPL12, BCORL1, CX3CR1, CD8A, UST, ELMOD3, CCDC91, CTU1, TMEM185B, EXOC6B, AGRN, PIK3IP1, INHA, RGL1, NUBP1, DUSP1, HMGB3, EML5, FAM174B, SFI1, ADA, DUSP2, GDF5, EDRF1, SASH1, PLEKHF1, PTPRA, LRP1, HTR2C, WNT5B, XBP1, RAD50, BAMBI, EXPH5, ZFAND6, PEPD, TK2, CD82, IKZF2, SCAMP1, BAHD1, ICA1, TPRG1L, CD44, LIMD1, ADAR, ENTPD1, C8orf58, HROB, CEP43, CASP10, CNOT2, UBE2E3, IRF4, ID2, TACC3, ST6GALNAC5, USP18, GZMK, IFIT3, PBK, RNPEP, CLCNKB, CREM, CNRIP1, ASAH1, MX1, ARMCX1, CENPL, PON1, AFAP1, TES, KIR2DL4, PSMA7, CDHR1, TSPO, GTSE1, SNW1, TASL, TRAF3IP2, WDR47, DOK7, NR4A3, PFKP, BCL7C, TTYH2, DKK4, ZNF394, ZEB2, BORCS6, NSG2, BEST1, GNPTAB, ITGAX, SF3B3, TELO2, REM2, FASLG, RORC, FUT4, PRF1, CCR5, FRY, MED6, CCL4, MTFR1L, BANF2, RPS4X, TTC21A, ASRGL1, THADA, BMAL1, IFI30, LAMP3, ZNF683, RFC5, MYO1G, CYYR1, PITPNM1, GFM1, MPHOSPH6, CD28, AMBRA1, LDHA, PLK2, NEK2, PCGF6, HELZ2, TRDMT1, CCDC59, ODR4, NPY, BUD23, SMYD2, GTF2I, PIH1D2, CD74, ASB14, H4C2, CNN3, GET3, TGFBRAP1, CAPN2, TNFSF9, TNFRSF1B, PECAM1, PRCC, GRINA, PCYOX1, UBE2C, H4C16, NFYC, PRIM2, STAM, MCM10, AKR1A1, BDKRB2, ARIH2, CCDC116, CYP27B1, CCDC88C, ATP8B2, CLDN7, KHDC3L, PRDX1, LRIG1, NACC2, BMP7, STOM, HMMR, SLC22A13, RGS1, INTU, HNRNPA1, MON1B, ITGAL, TNFRSF25, KDELR1, DCHS1, DUSP10, SLAMF7, HMCES, EEF1A1, PFN1, C6orf62, SIDT1, BPGM, METTL9, GSTM5, GALK2, LGALS1, PDE8A, KIDINS220, SLC3A2, SC5D, RAD23B, CASP7, HIPK2, TMEM248, DDRGK1, TXNIP, CFHR2, IGSF9B, KAT2A, ADCY6, RAB6A, AHNAK, PIK3C2A, RPL28, MID1IP1, ARHGEF9, GREB1L, SDR16C5, JUN, SGSH, RAMP1, TMEM163, NRK, TPK1, ZBTB38, TRAT1, ZNF710, RNPEPL1, CRIP1, ADGRE1, CCR2, GPI, C2CD2, GUCY2C, CPSF2, FGFBP2, KSR1, RAD51AP1, TAGLN2, FOSL2, MDGA2, HSPE1, UBASH3B, ID3, PASK, RPS7, ROBO1, CCL20, XKRX, POLR1D, FUBP1, EPHA3, CREBL2, SF1, GPR25, POC1A, HSD17B8, HBA2, PTPN9, KRT10, CFP, N4BP3, EFNB2, EXOSC2, DET1, PHTF2, CYB561, KATNA1, SOCS6, CLPX, NAAA, HMG20A, KCNE3, HABP4, TRIM28, SLC25A26, HAUS7, ANKRD40, HEG1, TWF2, CDCA7L, ETHE1, TBX15, LY96, IDH2, FAM117A, TUFM, CDK14, ARHGAP11A, USP47, ALYREF, CCNA1, IRF7, GATAD1, ADGRG5, PON2, SNX19, FRMD5, LIMS1, ZFP30, RPS15A, RHOQ, CFH, PIM3, FZD6, IRF9, MT-ND3, ATP5IF1, CCNI, IFITM3, KLRK1, SEMA4C, CTDSP2, NIBAN1, LTB, CCDC82, ABTB2, MYCBP, ZBTB39, FGD2, GAB1, GLE1, RIPOR1, GAS2L3, PCNA, MRPL32, SUSD3, SLC16A6, NUDT16L1, EPSTI1, GZMB, PSMD3, ZMIZ2, CCNE2, SEH1L, ZNF92, SGCB, KRT80, CCM2L, SPATA6, CTSW, ZEB1, FXYD5, SLC40A1, EPO, TLL1, POLD1, PCDHB15, NPL, WEE1, DENR, ANGPTL1, RPS6KA2, TBC1D4, MARK1, DDX28, NBN, ADAMTS8, CHIA, RPS26, ASPH, MAN2B2, VPS29, IL7R, CD79B, ELL2, UQCC2, AHCTF1, BAG2

Column: cir-22-0040_supplementary_tables_s1-s7_suppst1-7.xlsx-Supplementary_Table_S3-Unnamed_13
Caption: Click here for additional data file
Genes (529): EYA2, RIOX2, GXYLT2, KIT, SH3BGRL3, ADGRG1, FRMD8, CBX7, PRKD1, SREK1, ATP11A, ZNF346, ZDHHC16, TMEM102, SYTL2, LYAR, C1orf21, PDK1, RCC1, CASP5, KRI1, FTH1, CARMIL1, ICOS, WTIP, VAT1L, RHOBTB1, JUN, CNST, NIBAN1, BATF3, EOMES, TSPAN32, TRIM7, HAX1, ATP5F1B, LGALS9B, SMPDL3A, RSAD2, SRP14, CHIT1, ZFPM1, NECTIN4, LEMD2, FRYL, ID2, CXCR3, SLTM, ZNFX1, AUTS2, H2BC13, CD99L2, ENG, AGXT, GCSH, PTGR1, EGR1, PCDHGC4, HAUS3, SNRPA, POLR3C, SLC36A1, LRRC37A2, KLHL20, CTPS2, BAIAP2L1, TOX, TYW3, PTPRK, ENTPD1, DUSP22, USE1, VPS28, ASIC4, TLL2, PAPSS1, ETV1, COX20, NDUFB8, BIRC5, HOXB9, GPR37, CDH1, SH3BP5, HAL, NACC1, TBC1D5, CASP4, EZH2, SCG3, MYO1E, TCF4, CHLSN, RNF141, STAT5B, TOR3A, ENTREP3, GALNT2, TXNRD1, FKBP8, SOD2, H3C4, TNFSF9, PDE7B, CMC1, CXCR5, RABGAP1L, SUMO3, KLRG1, SEC61B, VWA3A, SLC15A4, CACNA1A, KLK4, LPAR6, TTF1, DRC1, PSMD14, CKS1B, ITGA10, ECT2, ATP5MK, ANXA3, SIAH2, P2RX4, CSGALNACT1, MRPL34, RAI2, NIPSNAP2, AVEN, CENPI, ANXA1, LITAF, PRSS12, AFM, PDLIM2, MRPL48, EZR, LGALS3, GALNT7, TDRP, TACSTD2, RAP1GDS1, TMBIM6, LPIN1, PLCB4, SLC39A6, ATP6V0D1, NIPAL4, CYP2C9, MT-ND4L, CCR2, RNF123, HGF, PLEKHG4, HES2, C8orf33, ATP13A3, MICAL3, SYS1, AGO2, PTPRN, ST8SIA3, ITGA6, NEO1, ACTB, SGMS1, NPTN, FAS, SAA1, TREM1, APOLD1, DLD, SPAG5, UBE2E3, NQO1, SIKE1, FLT3LG, NR3C2, CFB, PRR11, CCDC69, CDKN3, SETD6, EPPIN, IER3, SAT1, PTGFRN, WASL, KLF2, SLC37A1, GZMK, HAVCR2, MRPL42, FPR2, FOXK1, SNX8, LMTK1, CD9, CRADD, IL2RG, PTPRA, CYB5B, DUSP2, SELL, RHBDD3, OGFOD1, ZC3H12C, RSU1, CACHD1, TLR5, DNAJC12, PIK3C2G, ADIPOR2, BCORL1, PRELID3B, PTGER4, RPLP1, PLAC8, CTNNBIP1, CTSS, INTS2, NFATC3, ITPR3, FLNB, KIAA1191, BBS12, LANCL2, TARDBP, RGS10, FERMT2, PRMT2IP, UBE2I, COL11A2, SYT2, NDE1, SCT, PTPRCAP, TSPAN33, FGFRL1, POLD1, PPM1G, CNIH1, STAG1, ABHD2, KLF7, RNASEL, MAN1B1, LILRB1, DOCK5, CTDSP2, CYP4A22, CRMP1, VIM, COL14A1, CWC25, MGST1, SPON2, NCAPD3, PARP6, NDUFS6, MAP1LC3A, CAPN9, HSPA1A, IGSF5, CXCR6, PSTPIP1, NAV2, CPNE6, HEATR1, ARSI, DYNLT2B, PRRC1, ELP4, FPR1, TTC39B, TMEM239, SDC3, HSD17B11, MPHOSPH6, EXOC1, LMNA, RELL1, TNFRSF1B, PSMB9, CENPP, DNAJC1, AQP10, EXOC3L1, ADAM9, KIF2A, ZBTB18, NRARP, LDHB, MAL, SGO1, FBXO43, E2F6, ADIPOQ, SRPK1, CLSPN, BACH1, ITPRIPL2, VPS53, CBX4, SH3PXD2B, GCA, LCN1, IL1B, PIM3, SATB1, CTBS, CREM, STK36, TANC1, NR3C1, CDKAL1, FAM167A, LDB3, ETFB, FBN1, NPY1R, SLC35H1, RUFY1, FILIP1L, CANX, TTN, TPRG1L, YPEL3, CCL4, RPS29, PPP3CC, SEPHS2, ADGRG3, DMWD, KLRK1, ZFC3H1, POLG2, TMEM39B, EIF2AK2, STARD13, OAS1, ESCO1, PRKCD, GCAT, IMPG1, POMP, GCNT1, KLHL14, KRTAP1-1, BNIP3L, WDR43, ARMC1, ZNF691, HSPD1, RFX5, TAX1BP1, IL18RAP, SS18L1, CCR9, ORC4, SYK, BLTP3B, GJD2, LBP, TSACC, INSYN2A, RRM1, NR1D2, IL27RA, CHD4, SNX1, LDB1, GZMA, CD69, PRKACB, LRRC59, SYTL4, NR1H2, TK1, HLA-DQA2, LY86, ITGB1, NAV3, IL3RA, TUBB3, RAB10, NPRL2, POU2F1, GAS7, SMYD3, SERP1, TMEM61, MAN1C1, PTPN2, LYSMD1, FADS1, HMGN5, ERCC2, KHK, RPS3A, GCNT4, ID3, MTCP1, SCRN2, REN, PSMB10, EBAG9, UBXN6, RPF2, BMF, NELL2, AIPL1, KRTCAP2, NAIP, TNFAIP2, ZWINT, FAAP24, GCNA, MT-CO3, SLC7A11, LAMC1, IGF1R, MTUS2, PLXDC1, BIN2, NRDE2, FITM2, APOBR, CMPK1, BCL11B, PLK2, PAN3, UBE3B, NRIP3, MYBL1, GPAT4, RAB7B, TDRD7, CLCF1, POGZ, PAG1, H3C11, NCEH1, ZNF714, C16orf86, LRIG2, ASPM, ANXA2, ARL8A, PLXNA3, EGFL6, AQP9, IMP4, C19orf81, MICALL1, ATP11C, BAZ2B, LRRC75B, ATP5IF1, AP1M2, OCEL1, RPRD1B, TRAPPC5, SESN1, B3GALT4, CPS1, TREML2, CCR7, DUSP7, NR2F6, RAB33B, TAGAP, DEGS1, SERPINE2, UBN1, SNAP23, SOX7, TACC3, CCR5, SLC25A53, IGSF9, SOX3, RND3, FGFR1OP2, HERC6, LY6E, CDC20B, RFLNB, IL7R, ADGRB3, IFNG, SUPT4H1, NECAB2, SCD, HS2ST1, ZMAT5, ADH4, HEXD, CLRN3, NCOR1, MR1, TRIM13, MRPL21, MAPK9, MEPCE, GRK6, FAM110A, PLEKHA3, BATF, MBTPS2, RNF13, PTPN6, G0S2, SLC66A2, FSCN3, PLSCR1, SH2D2A, SMG1, EHD3, P2RY10, LMF1, PRDX3, SLC5A4, WDR18, TMEM88, PLK3, PATJ, EFHD2

Column: cir-22-0040_supplementary_tables_s1-s7_suppst1-7.xlsx-Supplementary_Table_S3-Unnamed_14
Caption: Click here for additional data file
Genes (536): PTGS2, ACSBG1, GEM, TMEM150C, EXT1, RCN2, AGA, VCL, NCKAP1L, CD63, TUBGCP2, ZNF672, CA5B, DNA2, CBFA2T2, NTNG1, IDO1, KIAA0753, LILRB2, HERC5, ITM2C, FNIP2, GAB1, CARMIL1, TRAIP, AFF3, PEX2, DCHS1, SEMA4D, ASNSD1, PIK3CD, IRGM, CD151, TGM3, GAPDHS, MMP13, IL27RA, CARD6, MCM5, CD40, RBL2, REEP1, IL7R, CMAS, UBASH3B, PLEKHA1, C1S, LGALS3, AKAP5, XDH, RNF149, FASLG, CASQ1, SLC25A45, PPP1R15A, SKA3, SLC66A1, TPTE, FRG1, COPS7B, BTG1, CPLX2, NECTIN4, SLCO3A1, ELOVL1, GIMAP4, TOP2A, NARS1, ARHGEF3, BMP8B, RNH1, ZC3H14, USF2, CPNE3, ZDHHC16, NDUFV3, CWC22, TCF7, ESCO1, GLCCI1, KLRD1, RAB1B, AFAP1L2, TPI1, ALDOC, EVI2B, ECRG4, REXO4, NPM1, ADAMTS19, EML2, LALBA, MYBL1, PRDX2, LSM2, RIBC1, ACOT7, PI4K2A, SKIL, SUCLA2, RNF150, DENND6A, BMP7, CGRRF1, RLN2, ZNF789, TMEM238, TAP1, LRRN3, PARP2, COQ3, GFPT2, RPS18, NDRG1, RPN1, TK1, PSMC3IP, ARID5A, NPC2, NEURL1, SNED1, ECE1, NPC1, KRT72, IL13RA1, PPM1B, NCBP1, SSBP3, USP2, AHNAK, KLHL21, HSD11B1, KARS1, TPD52, TMSB10, IVNS1ABP, PRKAG3, STRADB, RNF11, CDKN3, RASIP1, ADGRE3, NBEA, MTFR1, PRKCB, HINT1, TTL, IDH2, RAB4A, COL9A3, SELL, CD52, MOV10, PBXIP1, BAMBI, WBP1, DDX19B, CEP43, FNBP1L, ZNF398, ZNF324B, MRPL2, ADPRS, LYRM1, TNS4, RPL37A, CYP4V2, DGKH, CFL1, ADM2, MRPL11, EMP3, STT3B, CHIC1, BLOC1S5, GUK1, TRIB2, MYL12A, H4C11, TRIM32, WDR6, OAS1, TBCEL, BOK, EIF2AK2, ABR, RPL22L1, EPOR, FANCC, KLRK1, AKAP7, SIK1, KPLCE, EGR2, TBC1D24, GZMK, CLIC1, TRAF5, CSTA, LHB, MROH1, IQGAP1, FAM43B, NKIRAS2, LBH, HSH2D, C1orf52, PPIC, AQP9, PRAMEF10, ALOX12, RHOT1, MAL, PTGES2, INPP5A, SLC4A10, CSTF2, COMMD4, CAMSAP1, CEP89, TMEM130, ATOX1, RPS19, MFSD2A, SKAP2, GALNT11, TPRKB, SKIC8, IMPA2, APPL2, LETM2, PTPRF, NRROS, GDF10, CHL1, CD2, CBLB, TCF25, PI15, UBE2L6, ZYG11B, VOPP1, PRAM1, HSPA5, ELAC1, DHODH, CACUL1, AP3S1, PAG1, EDNRB, KCNQ5, CD79B, BBS12, SLC16A3, SLC9A8, RNASET2, NR4A1, TAF8, C22orf23, QRICH1, SHARPIN, APC, VCPKMT, LURAP1, GYG1, MYADM, PGAM1, CELF2, CNGA1, CASP1, ACBD3, GARIN4, ZNF708, ITK, TMEM71, TREML2, SC5D, FABP7, CD200, IL1B, MARCKSL1, ITPRID2, EPB41, LGALS4, VDR, SUN2, ULK1, RPL7, SLC25A6, SPNS1, NXPE3, UBE2F, NDC1, AHSA1, PDCD10, MROH2A, FECH, CEP170B, NLK, LAMP5, EGFLAM, MT2A, PSMB9, TRIM11, ASIC3, POLR1G, BUB1B, MTREX, BCL2L11, SCD, CBR3, ADAMTS17, CYB5R1, NUP50, HNRNPH1, IFITM10, DCAF10, GRHL1, ARID4A, ZNF385A, TSPAN6, CEP57L1, PHGDH, ARSG, PPP2R1A, RARG, CADPS2, EFEMP2, NUPR1, SLC7A11, DRAM1, NDUFV2, TYK2, B2M, TIMM10, GPR155, CCNG2, ITGAE, IL18RAP, OSBPL1A, NCS1, IL3RA, ZBED5, ALK, ELOVL5, SLFN11, MYOF, PIANP, IL4R, CFH, CASP14, ATP8B4, P2RX4, PDE6C, GBP2, PSMD11, PDCD4, ZBP1, GPR37, PORCN, TEX9, PNO1, NFKBIE, CNIH2, RETREG1, ARAP1, CAMKK1, BICDL2, METTL15, ANKRD12, LSM7, MYO5A, LRCH1, ANGPTL1, ARHGAP35, IFNG, PPIA, KLF4, DDB2, GSPT1, LUC7L3, COQ7, NELFE, KLHL7, LCE2B, GTF2A2, ACVR1B, NMRK1, RAMAC, CAT, TSPYL2, RPL19, CST1, FARP1, P2RX7, CD7, GZMB, HASPIN, NT5C3A, CUL4B, ZCCHC9, BARD1, CAP1, TBL3, DIO2, TUBB6, MIA3, CD2AP, CCDC174, TRIM26, ZMYND8, GPR160, LRRC3B, SLC46A3, SSR2, NELL2, APLP1, RPL17, PDS5B, TRMT2B, FBXO21, HACD1, IGHMBP2, GLIS3, FCER2, BLOC1S2, GZMA, ARHGAP15, SNTB1, TC2N, PCDHB7, CYB5B, CD44, SLC26A11, ANKRD33B, CHCHD10, TPST1, FLNA, GRM2, METRNL, AP2M1, PLD4, PADI2, LXN, TOGARAM2, XPNPEP1, SRGN, BTG2, MRPS10, SETD4, CFAP20, NR4A3, ANXA1, KLHDC2, HCST, CDCA7L, PLK1, SLC14A1, MRPS17, USP5, MICU1, ACAD9, RSPRY1, TMEM108, SEMA4C, PLEKHA2, DNER, APP, QPCT, MBD5, GABRG2, REEP4, IDH3B, SOWAHC, PURG, RPS26, LAIR1, SLC12A1, FHIP1A, INAVA, CAPN3, SLC25A22, BICDL1, TRAF4, MYH2, STAT1, TSLIG3A, ABCC2, IL17RC, PAM, MSC, LIMS1, RAMP1, CCNB2, ALOX5AP, PLCD4, CTSW, BRCA2, POLK, PTPRN, AGXT, CPED1, CYTL1, AFDN, GPI, NIBAN1, CTDSP2, CD55, PSMB8, UBXN1, CHST1, PCMT1, PXN, ITGAX, FAXC, ACTN2, RPL36A, CORT, POLR2I, CDYL2, COA5, POU4F3, LAG3, HOPX, STK4, CENPA, RFLNB, SLBP, CDK1, DNASE1L1, TMEM52B, CIITA, HLA-E, CD8A, CEMIP2, SLC25A51

Column: cir-22-0040_supplementary_tables_s1-s7_suppst1-7.xlsx-Supplementary_Table_S3-Unnamed_15
Caption: Click here for additional data file
Genes (539): TTK, FABP5, CPT1A, RBPJ, SUSD3, LTK, ACTR3, TMEM68, S100A4, ADAM9, ARHGAP26, ZDHHC14, BATF3, CUEDC1, RPL13, EHD3, HS3ST3B1, CKS2, ACOT7, RNASET2, ZFHX3, DGUOK, PRRC2C, TNFRSF9, ZW10, BRD9, LSM1, IKZF2, TIFA, ALX1, ITGA6, OSTC, PLIN1, PABPC1, RAB13, CD226, DSC2, RNF14, UBE2D3, FEZ1, CXCR3, AJUBA, DOK6, MYH6, IRAK3, KANSL1L, KRT1, AHCYL1, GNA12, TRIT1, PIK3IP1, HSPA1A, ZPR1, SLC16A5, GABRA2, RPL3, SH3BP2, USP38, DUSP5, PER1, PLEKHA2, RAP1B, NCKAP1L, AGL, RAD51AP1, CNDP2, UBFD1, WDFY3, NCAPH, COQ10A, ALKBH7, CPM, SLA2, CD40, ADAMTS10, NDUFA8, RFLNB, BCL9L, NIM1K, TSPAN32, KLHL26, REXO1, ARL4A, FGFBP2, PRKAR2B, MTM1, TAGLN2, ITGB2, FRK, EIF2AK2, DSC1, TOB1, TMEM39A, RNF19B, A2M, TMED5, CD1C, KRT2, RNF19A, TMPRSS13, CDCA7L, YPEL5, ITGAX, CERS2, RAP2A, RBMX2, TMBIM1, ITGAE, RNASE6, MED7, CST1, SAMD9L, CDYL2, RIMS3, DGKA, GSTT2, PRDM5, NNMT, SRSF9, PLOD3, HLA-DOB, SEPHS1, SMAD7, AVPI1, ARV1, LAT2, MEIS3, PSMA2, NFIL3, CCDC120, APEX1, PDE4B, ABCA3, HJURP, KLRD1, ADAM22, TCN2, ETHE1, PFKFB4, SH2D1A, FHL1, CIT, NPC1L1, S100A5, G2E3, MS4A6E, RPL12, MDFIC, N4BP1, TRIM21, DYM, MRPL23, CDC50A, KRT17, RUNDC1, DDI2, KRTAP9-8, TNIP3, ETS1, CXCL3, YPEL2, TSPAN2, PGM3, GTF2B, AGT, ZFAND6, HSPB7, CCL4, PPP1R12A, P3H4, KIAA0930, SPIDR, LRRC7, SERP1, RBM18, LGALS3, CALCRL, SLC16A10, PTPRM, CDC20, LGALS1, SCAF4, RAB11B, MARCKS, AEBP2, PEAK1, NRCAM, CCL3, HCFC1R1, UNC119, AZI2, NKX2-5, ALDH1A3, KSR1, GIMAP4, HMOX1, TEX35, DPP9, ZDHHC12, PABPC4, PSMB4, CENPC, TEK, LCLAT1, LRIG1, ATN1, E2F6, YARS1, MAST1, GZMB, PRELID3B, STAP2, TBCC, METAP1, TAPBP, PTPN13, OTUD6B, ARFGAP3, ZNF175, PRPF3, ITM2C, ANXA7, COL26A1, PARP3, HBP1, CBL, GLRX, MUC2, AMDHD2, EYA2, PRDM1, FCGR2A, PKD1, NSG2, RXRG, HLA-DOA, GUSB, GNAO1, CRABP1, SIGLEC5, TAF3, STX6, ABCD2, SWAP70, AGPAT3, JAZF1, COL19A1, MRPL42, LAS1L, ADNP, SERPINE2, MYCL, LRRN1, BTF3, TMEM268, PTGR1, UBE2A, HYAL3, TTF2, ENTPD1, ETV3, TRAF5, PIAS3, NME1, CRHBP, MAL, SNX4, NCOA4, COX7A2, VCPKMT, SRC, P2RX5, RUBCN, CYTIP, ST3GAL6, HPS4, APP, CHPF2, MITD1, SFI1, LITAF, NDUFS5, NECAP1, RPLP2, MCM5, PLEKHA1, TPR, CKAP2, RAB29, SBNO2, TRAF3IP2, S100A6, IRAG2, TAB3, FANCL, GABRP, GTSE1, PPP3CC, DENND5A, SOCS1, NDN, TREX1, NKIRAS2, USP15, ANLN, RPL22, MT1G, POMP, TSC22D1, ADGRL1, SKIC3, TNFAIP6, WDR45, FOXA2, HTRA3, DNAJA4, SQSTM1, DLAT, ILF2, RFX2, BCAT1, LRFN1, KERA, ZNF202, TMEM14A, SEMA4B, TTLL1, API5, TYK2, INHBA, CPXM2, WDR12, MAPRE2, DDB2, MTFP1, ABHD8, ZSCAN26, MZT2B, PTDSS1, ANXA2, ZBTB11, ZBED6, LAT, CYP3A4, IFNGR1, CD6, MYL12B, NAP1L2, NOLC1, PIK3R3, STK32B, TTL, EMP1, IPMK, INPP5A, SMCHD1, NME5, THEMIS2, ZFP30, DEGS1, HDLBP, ZBTB38, PIP5KL1, TFIP11, HECTD3, TAFA3, SERPINB9, PLBD1, ATP5MK, CD8B, P2RY14, MAGOH, DAGLB, LHFPL2, RSU1, MYOT, EEF1A1, ATP7B, COMMD9, DDIT4, HMGCL, GATA6, KLK4, LDLRAP1, CDCA8, CSPG4, FBXO4, NETO1, HDAC7, HLA-E, ELF4, RORA, ENTR1, MAFG, DNAJB4, DLX1, ACLY, LXN, RACGAP1, EXT1, RGS10, PRIM2, PDK4, MOB1A, WRAP53, UACA, ZFP3, STAT6, TNFSF9, ACSS2, CHERP, ST6GALNAC5, KLHDC9, OGT, TXNIP, TMEM120A, CSF1, RHOD, LATS1, SRSF10, F2R, GATA2, CCR5, SLIT2, TGFBR3, SENP1, INPP5E, CLDND1, DHX16, STMN1, COQ7, ARFGAP2, RSRC2, HERC3, MCOLN2, UQCC3, CHRNA5, TMEM37, LMO3, SRGN, USP3, PDCL, SSPN, TMSB10, IL6ST, MICAL1, EIF5A, SLC66A3, GPR171, GALK2, POLR3GL, PTPN6, SLC31A2, CRYBB1, SERPINB1, ECPAS, NGLY1, LSM2, NEB, ENC1, PGAM5, MPZL2, NFE2, GPR12, NDUFAF5, GATD3, FRMD6, ID2, APOBR, CER1, SLITRK6, IFT57, IL4R, IL32, NECAP2, LHFPL6, IRF1, ERLIN1, PSMB8, RAB3IP, LRRC18, FGR, POU5F2, EHD4, SPCS1, MBTPS2, PPM1H, TDRD7, TRIM44, USP46, TUFT1, COL4A4, CXCL2, MBP, PRDX2, OLFM1, H2AZ2, TNF, NR4A1, RBM15, RBIS, RORC, TIGIT, HECTD2, ROM1, CCDC191, ENTPD7, ANP32A, EN1, ZNF287, PLPP1, HMGN3, C1orf21, UAP1, TOP2A, MCM3, P2RY8, CD69, EVL, TEX30, ZNF628, PIM3, USP47, MERTK, FIG4, AURKB, TEX2, UNG, PON3, MTARC2, PGM2, LRRC45, NCOA3, DNAJB5, IL7R, MLX, YPEL3, CDT1, PIP

Column: cir-22-0040_supplementary_tables_s1-s7_suppst1-7.xlsx-Supplementary_Table_S3-Unnamed_16
Caption: Click here for additional data file
Genes (535): LMOD3, WWP1, DPAGT1, FGL2, IMPACT, PYCR1, LRRC8D, LXN, PHYH, SH3BP4, MSMO1, ATPAF2, DSTN, BAZ1A, PPDPF, DUSP8, CDCA2, EXO1, ATG2A, TMBIM6, CD84, CXCR6, PRKCE, UGGT2, EVI2A, GAR1, CCNE2, SLC20A1, OSTM1, AUTS2, SFPQ, CAMK1, POLR1G, PXDC1, GLS, HSBP1L1, IFI6, HSPD1, LRRC7, RPL13, CPB1, ZNF821, SRGN, ALPK1, PTTG1, LTB4R, DZIP3, LMCD1, FHL1, CXCL9, ANKH, ROCK1, NR4A3, MORN3, NONO, ERCC6L, TSPAN13, PDHA2, CSRNP1, THUMPD3, ALAD, EEF1AKMT1, UNC93B1, PFKM, AGPS, TXNL1, MEX3C, FCGR3A, CD151, PAQR7, COPRS, HDHD5, IDS, GZMA, TRAF1, MYSM1, UHRF1, MYOM2, FGFBP2, CXCR5, HCST, SLC25A40, RAB42, SLC4A7, MT-CO3, PAPOLG, CHRNB4, CLPX, WSB2, PAXX, ZNF18, SLC15A2, ME1, TSPAN31, FANCL, ZNF592, COPS4, SLC1A4, DAPK1, TRIM25, ZNF566, SPIDR, EIF4G2, PDSS1, PRMT3, TUBB4B, TMEM175, WBP1L, MDM2, BTG1, CCNA1, SLAMF1, AHSP, SCARF1, TRA, BTC, CHMP5, DUSP1, NPEPPS, PTGR1, IFITM10, INHBC, TEX9, NLGN1, XPNPEP3, SESN3, FCGRT, ADO, INPP5F, ARHGAP22, GJB6, SARNP, NAGS, FAM3B, RILPL2, AREL1, CDS2, REG3A, SELE, MVD, DRG1, RNF4, UBE2C, PRSS12, PSMC1, PLAC8, SYNE2, NABP1, ATM, GSS, RPS19BP1, WDR91, CCR9, GOLGA4, UPK2, RNF149, RPL37A, ANKRD44, COX20, PSMB2, IFI44L, PINK1, ITGAL, DNAJA4, ZAN, SHQ1, PTGS1, YPEL5, SMIM15, PAPSS2, HSPA9, TMEM135, ABCA3, ATP1B3, IL5, SLC51B, CXorf38, TTC7B, LRRK1, ABHD4, CCL3, LIMK1, SERPINB9, ROMO1, RPL15, WDR43, ATG9A, H2AZ2, CCR6, MYO7A, SPOCK2, MPHOSPH9, FAM204A, MFAP5, ABCA1, TCL1A, OSBPL7, PLEKHO1, TNFAIP3, EMB, CTNNA1, UTP11, SPDL1, SACK1F, CFP, ADAM10, PLEKHA2, TRIT1, IFT80, G6PC3, ZFP36L2, RAB6B, RGS10, S100P, EIF2AK2, AP1G2, CD33, VPS9D1, HYAL3, ANKRD12, SLC16A10, GUF1, HLX, SNRNP25, RGS16, SQOR, PECAM1, NFKBIA, FAAH2, STAT1, S100A4, SLC5A3, PKDREJ, SPCS2, PGAM1, PDE2A, BRD7, SLC22A4, CCT2, ECHDC1, NAA60, RUNX2, DISP1, MBP, POMP, BCL2, LRRC75A, PMVK, CNRIP1, ATRNL1, TRAF3IP3, GPR19, P4HA2, E2F6, CCP110, SMPD4, BCL10, KIF22, MNT, GNG10, DDIT4, LSM5, ZDHHC16, MKNK1, RPS11, TMEM138, UBE2E2, PLXND1, PIRT, MAGED1, ERG28, RGS2, LRIF1, ITPA, AJUBA, RWDD1, DNAJA2, ALOX12, METTL9, ZNF708, SLC11A2, DPP7, COCH, CES2, CASP1, S1PR5, HEYL, VPS11, DRG2, SH3BP5, AKAP17A, TMPRSS4, GSTO1, GULP1, CHMP4B, ZNF28, NUMBL, CCDC152, TPM2, DZIP1, NQO1, RNASE4, GBP5, DERA, COQ4, CYP2C19, SPN, ACLY, IRF2BP2, SPATC1L, SCCPDH, EIF3H, H2AC25, CDC20, TUBGCP3, CD7, SLC12A7, PHF1, MS4A15, LCMT2, PDK1, CCR7, ROPN1L, MROH1, WTIP, ATP2B2, NSG2, SERP1, ZNF536, ST6GAL2, FGF21, INPP5B, SEC11C, FRAT1, NDUFAF4, RAB14, CTLA4, ZDHHC14, YTHDC2, DDX3Y, SNX10, DNAJC15, OSTC, ADGRL2, IL1B, CSPG4, TOR3A, MAD2L1, CPLX1, TVP23B, RPL3, GREB1, GPR132, CD40LG, PLS1, ARHGEF6, TAP2, PTPN20, GZMB, RHBDL3, IL7R, NDUFA8, SHISA5, CD99, COMMD6, MAN1C1, RNF130, TMEM59L, BLVRA, MTMR14, G3BP2, XDH, PRC1, RPLP2, TNC, NSMCE1, KCNMB2, FAS, NR4A2, MIA, ASS1, BRAF, TPI1, FNTA, POU2AF1, POLR2G, CYP19A1, GUCD1, SOCS2, MGA, TRIM21, ODC1, PDIA4, EEF2K, POU2F1, CYB561, LMLN, UBE2H, PRF1, NAT9, AGL, IGSF23, ANXA7, VPS16, NAB1, CRISP3, CALR, SDHAF2, HSPA12B, RPS15, MAPK11, ERAS, BDKRB1, ERI1, IGHMBP2, MRPL11, GSPT2, SLC33A1, CD68, EPOP, MTHFD1, TMEM74B, SEC61A1, ARHGAP26, LUC7L, IL6, SRSF5, SIGLEC7, SRCAP, CACNA1A, SNCA, POLE, MRPL27, IMPA2, MPP4, KLHL26, KMT2C, GPRIN3, RPL11, SSNA1, TCF20, SAA1, NGF, CDR2, PCLAF, MAPK6, SYCE2, CSF2RB, ETHE1, KLF4, RRAD, LYAR, LCK, PIR, IRGM, RALGPS2, CAMK1D, OAS1, HELB, STYK1, CD27, RDM1, TPT1, R3HDM4, TCN2, MTG1, PPIF, PTGR3, MAP4K2, TMCO1, HIPK2, ENTREP3, TBC1D8B, NCEH1, EOMES, ANTXRL, ZNRF1, AP5S1, QPCT, OSBPL9, CTSZ, ST8SIA1, CDH10, PLPP3, SIPA1, GADD45A, KLF6, TGFBR3, SIDT2, DUT, GPR183, HBE1, GALNS, HLA-A, NDUFAB1, NECAP1, RASGRF2, CERS6, TXNRD3, NKAIN4, GLT8D1, C8orf33, EEF1B2, REEP5, TXN2, PTPN2, SF3B6, GFI1, TNF, OAS3, HPGDS, APOF, ZWILCH, MYO1E, HEXIM1, CD1E, ZC2HC1C, SLC25A2, RPA1, GRIP2, NUP62, RAB3IL1, KLF7, REL, HEMGN, SIRPG, IL4I1, GTF3C5, NT5E, SUV39H2, CTSA, DGKK, FCGR2B, PELP1, ERMP1
